Paper: PMC8713981
Source: Rummagene, which extracts columns of genes from supplementary tables. Genes are given as human symbols even where the study used another organism, and not in the table's order.

Column: pnas.2117557118.sd03.xlsx-Trilineage_differentiation-Unnamed_2
Genes (8): DNMT3B, FOXA2, HAND1, NANOG, PAX6, RAX, SOX17, TBXT
